Paper: PMC11714707
Source: Rummagene, which extracts columns of genes from supplementary tables. Genes are given as human symbols even where the study used another organism, and not in the table's order.

Column: main.nxml-Table_3-Primers1
Genes (8): ACTB CLDN1 GAPDH IL10 IL6 JAM2 MUC2 OCLN
